Paper: PMC7327573
Source: Rummagene, which extracts columns of genes from supplementary tables. Genes are given as human symbols even where the study used another organism, and not in the table's order.

Column: ECAM2020-4683254.nxml--Node_name
Caption: hubs that played core roles in the PPI network. As a result, 27 targets (**Table 2**)  Topological feature values of all the core targets for QBF against psoriasisAPOEBCL2L1CCL2CXCL8EGFHMOX1ICAM1IFNGIGF1IL10IL2IL4JAK2JUNLEPMAPK1MAPK14MAPK3MAPK8MMP9NOS3PTENPTGS2RELASPP1STAT3TLR4
Genes (27): TLR4, BCL2L1, EGF, IFNG, SPP1, STAT3, PTGS2, MMP9, HMOX1, NOS3, CXCL8, IL2, LEP, JUN, RELA, ICAM1, IL4, IGF1, MAPK8, CCL2, JAK2, MAPK3, MAPK14, PTEN, IL10, APOE, MAPK1
